Paper: PMC9747551
Gene lists read by software from the paper's tables and supplementary files (Rummagene). Names were converted to human gene symbols, whatever the organism studied; row order is not kept.

Column: MGG3-10-e2076.pdf-0-Gene
Genes (25): RPGRIP1L, DCDC2, ZNF423, IQCB1, NPHP4, NPHP1, IFT54, AHI1, TTC21B, NPHP3, WDR19, INVS, NEK8, IFT172, MAPKBP1, ADAMTS9, SDCCAG8, CEP164, ATXN10, CEP83, TMEM67, CEP290, GLIS2, SLC41A1, ANKS6
